Paper: PMC6934292
Gene lists read by software from the paper's tables and supplementary files (Rummagene). Names were converted to human gene symbols, whatever the organism studied; row order is not kept.

Column: pone.0219724.s003.xlsx-Sheet1-Marker
Caption: **S3 Table**  Antibody information and staining sequence.(XLSX)  Click here for additional data file
Genes (28): TBK1, CDH3, CDH2, ERBB2, PECAM1, FAS, CD8A, SLC4A1, SMN1, SOX2, CD4, CD274, MUC1, ALDH1A1, GSK3B, S100A4, PKM, CA9, BAK1, FTL, KDR, FLT1, FOXP3, GFAP, FTH1, EGFR, H2AX, EIF2AK3

Column: pone.0219724.s003.xlsx-Sheet1-GeneSymbol
Caption: **S3 Table**  Antibody information and staining sequence.(XLSX)  Click here for additional data file
Genes (38): PTPRC, COL4A1, RPS6, CASP3, MKI67, S100A4, NES, CA9, FOXP3, SOX2, CDH2, MET, CDH1, ALDH1A1, EGFR, ERBB2, CD4, ACTA2, PKM, MUC1, CD3E, VIM, CFL1, CD274, TFRC, MYC, FASN, FTH1, FLT1, ATP1A1, GSK3B, GFAP, PDCD1, EIF2AK3, KDR, PECAM1, BAK1, FTL
